Source: Rummagene, which extracts columns of genes from supplementary tables. Genes are given as human symbols even where the study used another organism, and not in the table's order.

Genes (35): AKT3 ARNT BCHE BCL2L11 ELAVL4 FLT1 FLT4 GCKR HIF1A HIF3A HSP90AA1 INSIG1 KDR LPL NRAS PDGFD PIK3C2B PIK3C3 PIK3R3 PLAT PRKCA PRKCB PTK2 PTK2B RARB RRAS SHC1 SIRT1 SOS2 SREBF1 VEGFA VEGFC VLDLR VNN1 VWF
Column: v1.xml-Table_I-Gene

Paper: PMC4558895
